Paper: PMC12409414
Gene lists read by software from the paper's tables and supplementary files (Rummagene). Names were converted to human gene symbols, whatever the organism studied; row order is not kept.

Column: supplementary_material_for_genome_topology_analysis_asbmr-24100821_r4_ziaf120.docx-0-Gene
Genes (43): SPARC, SERPINB2, COBL, GAPT, ZNF608, DENND2B, RGS20, NMRK2, HES2, NANOS1, SULT1C2, AFAP1L1, TSPAN12, KDR, ITGA3, EFR3B, CAPN11, GAL, TACC2, CAMK2B, VIT, XCR1, SYNGR1, RNF128, VWCE, SLC30A3, SLC28A3, LOC112267968, DIRAS2, SHC4, ARFGEF3, CTDSPL, LGALSL, TTC28, NCAPH, BEAN1, GUCY1A2, FCER1A, SEZ6L2, CPE, NCCRP1, SPATA18, TRIM54
